Source: Rummagene, which extracts columns of genes from supplementary tables. Genes are given as human symbols even where the study used another organism, and not in the table's order.

Genes (10): NR3C2, ACE2, IGFBP3, ACE, IGF2, IGF1, AGTR1, IGF1R, IGF2R, IGFBP2
Column: v1.xml-Table_1-Gene

Paper: PMC2652708
